Source: Rummagene, which extracts columns of genes from supplementary tables. Genes are given as human symbols even where the study used another organism, and not in the table's order.

Genes (477): ABCA2 ABCB1 ABCC2 ABCC8 ACKR3 ACOT7 ACP2 ADAM22 ADAR ADARB1 ADGRV1 ADK ADORA2A AFG3L2 AIFM1 AKT3 ALDH5A1 ALDH7A1 ALG13 ALG2 ALPL ANK3 AP1S2 AP3B2 AP3D1 AP3M2 APC2 APOE APP AR ARFGEF1 ARSA ARV1 ARX ASL ASNS ASPA ASPNAT ATAD1 ATN1 ATP1A2 ATP1A3 ATP6AP2 ATP6V1B2 ATP7A ATRN ATXN10 B4GALNT1 BACE1 BCKDK BDNF BLOC1S6 BRAF BRD2 BSN CA8 CACNA1A CACNA1B CACNA1E CACNA1G CACNA1H CACNA2D1 CACNA2D2 CACNA2D3 CACNB4 CACNG2 CAMK2A CAMK4 CAMSAP1 CASK CCDC88A CCM2 CCND1 CD2AP CD46 CDH2 CDK5 CDKL5 CELF4 CERS1 CHAT CHN1 CHRNA2 CHRNA3 CHRNA4 CHRNA5 CHRNA7 CHRNB2 CIT CLCN2 CLCN3 CLCN7 CLN3 CLN6 CLN8 CNP CNTN2 CNTN5 CNTNAP2 COL2A1 COL4A1 COQ8A CPLX1 CRADD CRBN CREBBP CRH CSNK1G1 CSNK1G2 CSTB CTNNB1 CTSD CUL4B CXCR4 CYFIP1 CYFIP2 DAO DBH DCLK2 DCX DEPDC5 DGKD DHCR24 DLG4 DMD DNM1 DNMT3A DRD2 DRD3 DST DYRK1A EEF1A2 EFHC1 EGFR EIF2AK3 EIF2B1 EIF2B4 EIF2B5 ELOVL4 ELP1 EML1 ENTPD1 EPM2A EPO ERBB2 ERCC6 ERMARD EXOC7 EXOC8 EZH2 FBXL20 FCGR2B FGF12 FGF13 FGF14 FKTN FLNA FMR1 FOXG1 FRRS1L GABBR1 GABBR2 GABRA1 GABRA2 GABRA3 GABRA4 GABRB1 GABRB2 GABRB3 GABRD GABRG2 GAD1 GAD2 GAL GALC GAMT GBA1 GCDH GDI1 GDNF GFAP GIPC3 GJC2 GJD2 GLB1 GLDC GLRA1 GLRA2 GLRB GLUL GNA11 GNAO1 GNAQ GNB5 GOSR2 GP6 GPX4 GRIA1 GRIA2 GRIA3 GRIA4 GRIK1 GRIK2 GRIK4 GRIN1 GRIN2A GRIN2B GRIN2D GRM1 GRM4 GRM7 GRM8 GYS1 HCN1 HCN2 HCN4 HDAC4 HDC HEXA HEXB HTR1A HTR1B HTR2A HTR2C HTRA2 HTT IFIH1 IFNG IL10 IL1B IL1R1 IL6 IMPA1 INPP4A IQSEC2 ITGAV ITPA ITPR1 JRK KCNA1 KCNA2 KCNAB2 KCNB1 KCNC1 KCNC2 KCNC3 KCND2 KCNE2 KCNH2 KCNH5 KCNJ10 KCNJ11 KCNJ6 KCNMA1 KCNQ1 KCNQ2 KCNQ3 KCNT1 KDM1A KDM4B KDM5C KIF2A KIF5A KRIT1 L2HGDH LETM1 LGI1 LMNB1 LRP1 LRP12 MAOA MAPK1 MAPK10 MAPK8IP1 MAPK8IP3 MAPT MC2R MECP2 MFSD8 MMP3 MOCS2 MPDZ MPZ MSX2 MTOR MYH1 MYH6 MYH7 MYO3B MYO5A MYRF NAPB NCDN NDUFS4 NEDD4 NEDD4L NEFH NEU1 NEUROD1 NEUROD2 NEXMIF NF1 NFE2L2 NGLY1 NHLRC1 NID1 NIPA2 NLGN1 NLGN2 NLGN3 NLRP3 NOS2 NOS3 NOTCH4 NPY NR4A3 NRG1 NTRK2 NUP188 OPHN1 ORAI1 OTC OTUD7A OTX2 P2RX7 PAFAH1B1 PAH PANX1 PCDH19 PCNT PCNX2 PDE10A PDGFB PDGFRA PDYN PGK1 PHF6 PIK3CA PIK3R2 PLAA PLCB1 PLG PLP1 PMP22 PNPO PPP1R3C PPP2CA PPT1 PRICKLE1 PRICKLE2 PRNP PRRT2 PSAP PSEN1 PSEN2 PTEN PTPN23 PUM1 PURA RAC1 RAC3 RAI1 RAPGEF2 RB1 RBFOX1 RBFOX3 RELN REST RHEB RORA RYR2 RYR3 SATB2 SCAMP5 SCARB2 SCN1A SCN1B SCN2A SCN2B SCN3A SCN5A SCN8A SCN9A SERPINI1 SESN3 SEZ6 SGCE SGK1 SHANK3 SHH SHROOM4 SLC12A2 SLC12A5 SLC12A6 SLC13A5 SLC16A1 SLC17A5 SLC17A6 SLC17A8 SLC19A3 SLC1A1 SLC1A2 SLC1A3 SLC1A4 SLC25A12 SLC25A46 SLC29A1 SLC2A1 SLC30A3 SLC4A10 SLC4A3 SLC6A1 SLC6A11 SLC6A5 SLC6A9 SLC7A11 SLC8A1 SLC9A1 SLC9A6 SLC9A9 SMARCB1 SNAP25 SNAP91 SNRPN SOD2 SOX10 SOX2 SPTAN1 SRR ST3GAL5 STX1B STXBP1 SUMF1 SURF1 SV2A SYN1 SYN2 SYN3 SYNGAP1 SYNJ1 SYP SZT2 TAT TBC1D24 TBX19 TECTA TGFB1 THRB TMEM25 TNF TNFRSF1A TP53 TPP1 TREM2 TREX1 TRIM2 TRPM1 TRPM7 TSC1 TSC2 TUBB3 TUBG1 UBE2A UBE3A UBQLN1 UGT1A1 USP18 USP9X VAMP2 VDR WWOX XPA ZBTB18 ZBTB20 ZDHHC9 ZEB2 ZFHX3
Column: EPI-63-2403-s001.xlsx-Table_S1-Symbol
Caption: total of 479 high‐confidence monogenic human epilepsy genes, as defined above, were identified (Table **S1**)  TABLE S1  Click here for additional data file

Genes (544): ABCA2 ABCB1 ABCC2 ABCC8 ACKR3 ACMSD ACOT7 ACP2 ADAM22 ADAR ADARB1 ADGRG1 ADGRV1 ADK ADORA2A AFG3L2 AIFM1 AKT3 ALDH5A1 ALDH7A1 ALG13 ALG2 ALPL AMT ANK3 AP1S2 AP3B2 AP3D1 AP3M2 AP3S2 APC2 APOE APP AR ARFGEF1 ARFGEF2 ARHGEF9 ARSA ARV1 ARX ASAH1 ASL ASNS ASPA ASPNAT ATAD1 ATN1 ATP1A2 ATP1A3 ATP6AP2 ATP6V0C ATP6V1B2 ATP7A ATRN ATXN10 B3GNT4 B4GALNT1 BACE1 BCKDK BDNF BLOC1S6 BRAF BRD2 BSN C1QTNF6 CA8 CACNA1A CACNA1B CACNA1E CACNA1G CACNA1H CACNA2D1 CACNA2D2 CACNA2D3 CACNB4 CACNG2 CAMK2A CAMK4 CAMSAP1 CASK CASR CBL CCDC88A CCM2 CCND1 CD2AP CD46 CDH2 CDK5 CDKL5 CELF4 CELSR1 CERS1 CHAT CHD2 CHN1 CHRFAM7A CHRNA2 CHRNA3 CHRNA4 CHRNA5 CHRNA7 CHRNB2 CIT CLCN2 CLCN3 CLCN4 CLCN7 CLN3 CLN6 CLN8 CNP CNTN2 CNTN5 CNTNAP2 COL2A1 COL4A1 COL6A3 COQ8A CPA6 CPLX1 CRADD CRBN CREBBP CRH CSNK1E CSNK1G1 CSNK1G2 CSTB CTNNB1 CTSD CUL4B CXCR4 CYFIP1 CYFIP2 DAO DBH DCLK2 DCX DEPDC5 DGKD DHCR24 DLG4 DMD DNAJC6 DNM1 DNMT3A DRD2 DRD3 DST DYRK1A EEF1A2 EFHC1 EGFR EIF2AK3 EIF2B1 EIF2B4 EIF2B5 ELOVL4 ELP1 EMILIN3 EML1 ENTPD1 EPM2A EPO ERBB2 ERCC6 ERMARD EXOC7 EXOC8 EZH2 FARP2 FBXL20 FCGR2B FETUB FGF12 FGF13 FGF14 FKTN FLNA FMR1 FOXG1 FRRS1L GABBR1 GABBR2 GABRA1 GABRA2 GABRA3 GABRA4 GABRB1 GABRB2 GABRB3 GABRD GABRG2 GAD1 GAD2 GAL GALC GAMT GBA1 GCDH GDI1 GDNF GFAP GIPC3 GJC2 GJD2 GLB1 GLDC GLRA1 GLRA2 GLRB GLUL GNA11 GNAO1 GNAQ GNB5 GOSR2 GP6 GPX4 GRIA1 GRIA2 GRIA3 GRIA4 GRIK1 GRIK2 GRIK4 GRIN1 GRIN2A GRIN2B GRIN2D GRM1 GRM4 GRM7 GRM8 GRN GYS1 HADHB HCN1 HCN2 HCN4 HDAC4 HDC HEMK2 HEXA HEXB HIPK3 HTR1A HTR1B HTR2A HTR2C HTRA2 HTT IER3IP1 IFIH1 IFNG IFT172 IL10 IL1B IL1R1 IL27RA IL6 IMPA1 INPP4A IQSEC2 ITGAV ITPA ITPR1 JRK KCNA1 KCNA2 KCNAB2 KCNB1 KCNC1 KCNC2 KCNC3 KCND2 KCNE2 KCNH2 KCNH5 KCNJ10 KCNJ11 KCNJ6 KCNMA1 KCNQ1 KCNQ2 KCNQ3 KCNT1 KCNV2 KCTD7 KDM1A KDM4B KDM5C KIF2A KIF5A KRIT1 L2HGDH LETM1 LGI1 LMNB1 LRP1 LRP12 MANBA MAOA MAPK1 MAPK10 MAPK8IP1 MAPK8IP3 MAPT MC2R MECP2 MEF2C MFSD8 MINDY2 MMP27 MMP3 MOCS2 MPDZ MPZ MRS2 MSX2 MTMR11 MTOR MYH1 MYH6 MYH7 MYO3A MYO3B MYO5A MYRF NAPB NBEA NCDN NDUFS4 NECAP1 NEDD4 NEDD4L NEFH NEU1 NEUROD1 NEUROD2 NEXMIF NF1 NFE2L2 NGLY1 NHLRC1 NID1 NIPA2 NLGN1 NLGN2 NLGN3 NLRP3 NOL11 NOS2 NOS3 NOTCH4 NPY NR4A3 NRG1 NTRK2 NUP188 OPHN1 ORAI1 OTC OTUD7A OTX2 P2RX7 PAFAH1B1 PAH PANX1 PCDH19 PCNT PCNX2 PDE10A PDGFB PDGFRA PDYN PGK1 PHF6 PIGA PIGO PIK3CA PIK3R2 PLAA PLCB1 PLG PLP1 PMP22 PNPO POLG PPP1R3C PPP2CA PPT1 PRICKLE1 PRICKLE2 PRNP PRRT2 PSAP PSEN1 PSEN2 PTEN PTPN23 PUM1 PURA RAB5C RAC1 RAC3 RAI1 RALGAPB RAPGEF2 RASIP1 RB1 RBFOX1 RBFOX3 RELN REST RGS14 RHEB RORA RYR2 RYR3 SATB2 SCAMP5 SCARB2 SCN1A SCN1B SCN2A SCN2B SCN3A SCN5A SCN8A SCN9A SERPINI1 SESN3 SEZ6 SGCE SGK1 SHANK3 SHH SHROOM4 SLC12A2 SLC12A5 SLC12A6 SLC13A5 SLC16A1 SLC17A5 SLC17A6 SLC17A8 SLC19A3 SLC1A1 SLC1A2 SLC1A3 SLC1A4 SLC25A12 SLC25A22 SLC25A46 SLC29A1 SLC2A1 SLC30A3 SLC35A2 SLC35A3 SLC4A10 SLC4A3 SLC6A1 SLC6A11 SLC6A5 SLC6A8 SLC6A9 SLC7A11 SLC8A1 SLC9A1 SLC9A6 SLC9A9 SMARCB1 SNAP25 SNAP91 SNRPN SOD2 SOX10 SOX2 SPG7 SPTAN1 SRR ST3GAL3 ST3GAL5 STX1B STXBP1 SUMF1 SURF1 SV2A SYN1 SYN2 SYN3 SYNGAP1 SYNJ1 SYP SZT2 TAAR2 TAT TBC1D24 TBX19 TCF4 TECTA TGFB1 THAP1 THRB TK2 TMEM25 TNF TNFRSF1A TNK2 TP53 TPP1 TREM2 TREX1 TRIM2 TRIM8 TRPM1 TRPM7 TSC1 TSC2 TTN TUBB3 TUBG1 UBE2A UBE3A UBQLN1 UGT1A1 USP18 USP9X VAMP2 VDR VPS37A WDR45 WDR62 WNK1 WWOX XPA ZBTB18 ZBTB20 ZDHHC9 ZEB2 ZFHX3 ZMYND8
Column: EPI-63-2403-s001.xlsx-Table_S2-Gene
Caption: total of 479 high‐confidence monogenic human epilepsy genes, as defined above, were identified (Table **S1**)  TABLE S1  Click here for additional data file

Paper: PMC9796383
